Paper: PMC8749163
Gene lists read by software from the paper's tables and supplementary files (Rummagene). Names were converted to human gene symbols, whatever the organism studied; row order is not kept.

Column: main.nxml--Primer
Caption: MiSeq platform (2 × 150-bp paired ends). Primers used for amplification are shown in **Table 2**  Primers used for amplification in this studyF1F2F3F4F5R1R2R3R4
Genes (5): CD1A CD1D F2 F3 F5
